Source: Rummagene, which extracts columns of genes from supplementary tables. Genes are given as human symbols even where the study used another organism, and not in the table's order.

Genes (11): ARIH1 ARIH2 HUWE1 MDM2 NEDD4 RNF126 RNF168 RNF4 RNF8 TRIM25 TRIP12
Column: v1.xml-Table_1-E3_ubiquitin_ligase

Paper: PMC13560334
